Paper: PMC11976533
Source: Rummagene, which extracts columns of genes from supplementary tables. Genes are given as human symbols even where the study used another organism, and not in the table's order.

Column: main.nxml-Table_1-Symbol
Genes (6): GPX3, CSF1R, LITAF, PLAU, TBXAS1, ST8SIA4
